Paper: PMC10151137
Gene lists read by software from the paper's tables and supplementary files (Rummagene). Names were converted to human gene symbols, whatever the organism studied; row order is not kept.

Column: TCA-14-1145-s001.docx-0-Supplementary_Table_1_Summary_of_selected_100_SNPs_in_NEUROD1_target_genes_and_response_to_chemotherapy_and_overall_survival_1
Caption: equilibrium [HWE] <0.05 in the NEUROD1 target genes were processed for statistical analysis (Table **S1**)  Table S1. Summary of selected 100 SNPs in NEUROD1 target genes and response to chemotherapy and overall survival  Click here for additional data file
Genes (34): ADCYAP1, AKT3, BEND5, CHRNA1, CHRNA3, DCC, EBF1, EPHA8, EPHB2, FOXG1, FYN, GABRB2, GABRB3, GNAO1, GRIK4, GRM8, INSM1, ISL2, KCNK3, KCNQ2, MYT1, NEUROD4, NHLH1, NTN1, NTNG2, OLIG2, RGS7, SEMA6A, SEMA6D, SLC1A7, SLC8A3, SOX11, SYT1, TCF15
